Paper: PMC11047455
Source: Rummagene, which extracts columns of genes from supplementary tables. Genes are given as human symbols even where the study used another organism, and not in the table's order.

Column: animals-14-01239.nxml-Table_5-Genes
Genes (14): ACSS2, ADH5, AKR1D1, ALDH16A1, ALDH2, CYP7B1, CYP8B1, ENO1, ENO3, G6PC1, GPI, HSD3B7, PDHA1, PFKM
